Paper: PMC9418690
Gene lists read by software from the paper's tables and supplementary files (Rummagene). Names were converted to human gene symbols, whatever the organism studied; row order is not kept.

Column: mmc2.xls-Sequences_by_Ord_wShippingRack-Unnamed_4
Caption: (OTP) library (Dharmacon) of 147 siRNAs targeting 77 RhoGEFs, 59 RhoGAPs and 11 DOCKs (**Tables S1**)  Table S1. On-TARGETplus Smart Pool custom libraries related to STAR methods
Genes (167): ABR, AKAP13, ALS2, ARAP1, ARAP2, ARAP3, ARFGEF3, ARHGAP1, ARHGAP10, ARHGAP11A, ARHGAP11B, ARHGAP12, ARHGAP15, ARHGAP17, ARHGAP18, ARHGAP19, ARHGAP20, ARHGAP21, ARHGAP22, ARHGAP23, ARHGAP24, ARHGAP25, ARHGAP26, ARHGAP27, ARHGAP28, ARHGAP29, ARHGAP30, ARHGAP31, ARHGAP32, ARHGAP33, ARHGAP35, ARHGAP36, ARHGAP39, ARHGAP4, ARHGAP40, ARHGAP42, ARHGAP44, ARHGAP45, ARHGAP5, ARHGAP6, ARHGAP8, ARHGAP9, ARHGEF1, ARHGEF10, ARHGEF10L, ARHGEF11, ARHGEF12, ARHGEF15, ARHGEF16, ARHGEF17, ARHGEF18, ARHGEF19, ARHGEF2, ARHGEF25, ARHGEF26, ARHGEF28, ARHGEF3, ARHGEF35, ARHGEF37, ARHGEF38, ARHGEF39, ARHGEF4, ARHGEF40, ARHGEF5, ARHGEF6, ARHGEF7, ARHGEF9, BCR, CDC42, CHN1, CHN2, DEF6, DEPDC1, DEPDC1B, DNMBP, DOCK1, DOCK10, DOCK11, DOCK2, DOCK3, DOCK4, DOCK5, DOCK6, DOCK7, DOCK8, DOCK9, ECT2, ECT2L, FAM13A, FAM13B, FARP1, FARP2, FGD1, FGD2, FGD3, FGD4, FGD5, FGD6, GMIP, IGDCC4, INPP5B, ITSN1, ITSN2, MCF2, MCF2L, MCF2L2, MYO9A, MYO9B, NET1, NGEF, OBSCN, OCRL, OPHN1, PIK3R1, PIK3R2, PLEKHG1, PLEKHG2, PLEKHG3, PLEKHG4, PLEKHG4B, PLEKHG5, PLEKHG6, PLEKHG7, PREX1, PREX2, RAC1, RAC2, RAC3, RACGAP1, RALBP1, RASGRF1, RASGRF2, RHOA, RHOB, RHOBTB1, RHOBTB2, RHOC, RHOD, RHOF, RHOG, RHOH, RHOJ, RHOQ, RHOU, RHOV, RND1, RND2, RND3, SH3BP1, SOS1, SOS2, SPATA13, SRGAP1, SRGAP2, SRGAP3, STARD13, STARD8, SWAP70, SYDE1, SYDE2, TAGAP, TIAM1, TIAM2, TRIO, VAV1, VAV2, VAV3

Column: mmc3.xlsx-Sequences_by_Ord_wShippingRack-Unnamed_5
Caption: targeting 77 RhoGEFs, 59 RhoGAPs and 11 DOCKs (Tables S1: OnTargetPlus (OTP) library, and **S2**  Table S2. siGENOME Smart Pool custom libraries related to STAR methods
Genes (125): ABR, AKAP13, ALS2, ARAP1, ARAP2, ARAP3, ARFGEF3, ARHGAP1, ARHGAP10, ARHGAP11A, ARHGAP12, ARHGAP15, ARHGAP17, ARHGAP18, ARHGAP19, ARHGAP20, ARHGAP21, ARHGAP22, ARHGAP23, ARHGAP24, ARHGAP25, ARHGAP26, ARHGAP28, ARHGAP29, ARHGAP31, ARHGAP32, ARHGAP33, ARHGAP35, ARHGAP4, ARHGAP45, ARHGAP5, ARHGAP6, ARHGAP8, ARHGAP9, ARHGEF1, ARHGEF10, ARHGEF11, ARHGEF12, ARHGEF15, ARHGEF16, ARHGEF17, ARHGEF18, ARHGEF19, ARHGEF2, ARHGEF25, ARHGEF26, ARHGEF28, ARHGEF3, ARHGEF4, ARHGEF5, ARHGEF6, ARHGEF7, ARHGEF9, BCR, CHN1, CHN2, DEF6, DEPDC1, DEPDC1B, DNMBP, DOCK1, DOCK10, DOCK11, DOCK2, DOCK3, DOCK4, DOCK5, DOCK6, DOCK7, DOCK8, DOCK9, ECT2, FAM13A, FARP1, FARP2, FGD1, FGD2, FGD3, FGD4, FGD5, FGD6, GMIP, IGDCC4, INPP5B, ITSN1, ITSN2, MCF2, MCF2L, MCF2L2, MYO9A, MYO9B, NET1, NGEF, OBSCN, OCRL, OPHN1, PIK3R1, PIK3R2, PLEKHG1, PLEKHG2, PLEKHG3, PLEKHG4, PREX1, PREX2, PTEN, RACGAP1, RALBP1, RASGRF1, RASGRF2, SH3BP1, SOS1, SOS2, SPATA13, SRGAP1, SRGAP2, STARD13, STARD8, SWAP70, TAGAP, TIAM1, TIAM2, TRIO, VAV1, VAV2, VAV3
